Paper: PMC13593331
Gene lists read by software from the paper's tables and supplementary files (Rummagene). Names were converted to human gene symbols, whatever the organism studied; row order is not kept.

Column: v1.xml-Table_1-Unnamed_1
Genes (36): ABL1 APC ASPM ATRX BACH1 CASP8 FANCM FBXW7 FMN2 GEN1 GOLGA5 GRIN2A IGF2R KARS1 KAT6A KDM5C MAP3K13 MAP3K4 MELK MYB NF1 NOTCH2 PAK3 PALLD PIK3CA PIK3CG PIK3R1 PINK1 POLE PTEN PTPRT RB1 RXRA TP53 TSC1 UGT1A1
